Paper: PMC10557526
Gene lists read by software from the paper's tables and supplementary files (Rummagene). Names were converted to human gene symbols, whatever the organism studied; row order is not kept.

Column: NIHMS1930043-supplement-S5.xlsx-Table_S4-Table_S4_Differentially_expressed_genes_in_Males_vs_Females_Related_to_Figure_5
Caption: and female samples uncovered 1,016 DEGs, the majority of which were autosomal (Figure 5D; **Table S4**)
Genes (738): AAGAB, ACAD8, ACADM, ACAN, ACER3, ACOT11, ACSL4, ADAM33, ADAMTS2, ADAP2, ADCY10, ADCY3, ADGRG2, ADM, ADRA1A, ADRA2C, ADRB1, AGMO, AIFM2, AK2, AKR7A2, ALG13, ALG8, ALKBH8, ALOX12B, ALX1, AMIGO2, AMMECR1, AMN, AMOT, AMZ1, ANAPC7, ANKRD12, ANKRD30BL, AP1S2, AP2A1, APOE, APOO, AQP7B, ARC, ARHGAP22, ARHGAP25, ARHGAP30, ARHGAP44, ARHGEF6, ARID5A, ARSD, ARSH, ARSL, ASNS, ASRGL1, ATF5, ATG2A, ATG4A, ATP10A, ATP11A, ATP5F1D, AVPR1A, B3GALNT1, B4GALT1, BAG3, BAIAP2L2, BAZ1B, BCAN, BCAS3, BCCIP, BCL9L, BEX3, BHLHE23, BMP6, BMP8B, BTBD2, BYSL, C11orf96, C17orf67, C19orf81, C1QL1, C1QL4, C1QTNF12, C1QTNF4, C5AR1, C7, CA5B, CABP1, CALHM1, CALHM2, CAPN6, CARS1, CASK, CCDC112, CCDC14, CCDC160, CCDC181, CCDC192, CCDC88A, CD99L2, CDK16, CDK5R2, CDK9, CEBPG, CEP112, CEP162, CEP70, CFAP107, CFAP144, CFHR3, CHCHD2, CHPF, CHPT1, CHRDL1, CLCN6, CLDN3, CLIP1, CLTRN, CLU, CNDP1, CNOT10, COBL, COL15A1, COL27A1, COL4A6, COL6A1, COL6A2, COL9A3, COLEC12, COMP, COPG1, CORIN, CORO6, CPS1, CREB1, CREB5, CRTAP, CSNK1D, CSNK2A2IP, CSPG4, CTBP2, CTPS2, CTR9, CXCL16, CXorf38, CXorf58, CYP27A1, CYS1, DBH, DCUN1D4, DCX, DDX20, DDX3Y, DENND2C, DERL3, DES, DHRSX, DIAPH2, DLEU7, DLGAP3, DLX4, DNAJA4, DNAJC28, DNAJC4, DNAJC9, DNAL1, DNHD1, DNPEP, DNTTIP2, DOCK11, DPCD, DUOXA1, DUSP26, EBF4, EBPL, ECE2, ECM2, EDAR, EEF1E1, EEPD1, EFNB1, EGR3, EHD2, EIF1AX, EIF1AY, EIF2AK3, EIF2S3, ELF3, ELN, EMILIN1, EMILIN3, EOMES, EPRS1, ERCC6, ERCC6L2, ERCC8, ESF1, EVX2, EWSR1, EXOC5, EXOSC2, EXOSC3, EXOSC8, FAM114A2, FAM133A, FAM13C, FAM184A, FAM199X, FAM228B, FAM43A, FAM43B, FASN, FBLN5, FBXO32, FBXO36, FLI1, FNDC1, FOXC1, FOXD1, FOXD2, FOXO6, FRMPD3, FRRS1L, FSIP2, FZD4, FZD9, FZR1, GALNT9, GARS1, GASK1A, GEM, GEMIN8, GET4, GLDN, GLRA1, GLTPD2, GMPR, GNGT1, GOLGA3, GOLGA8O, GPATCH4, GPC3, GPM6B, GPR143, GPX3, GPX4, GRID2IP, GRIN1, GRIN2D, GRIN3B, GRPR, GSAP, GSTT2, GYG2, GZMB, H1-0, H1-3, H2AJ, H2BC3, H4C6, HAP1, HCAR1, HCFC1, HCN2, HDHD2, HEBP1, HERPUD1, HEXB, HHATL, HIC1, HLA-DOA, HLA-F, HMX1, HNF4G, HNRNPUL2, HOXA9, HPRT1, HRK, HS6ST2, HSPA12B, HTATSF1, HTR2C, HTR6, HTRA1, HTT, IAPP, IARS1, IBTK, IER5L, IFNLR1, IFT46, IFT80, IFT81, IGF2, IGFBP4, IGFN1, IGSF1, IL17REL, IL1R1, IL1RAPL2, IL27RA, IL4R, IL6R, INAFM1, INKA2, IQSEC1, IQSEC2, IRAK1BP1, IRS2, IRS4, ITGA7, ITGB4, ITPKA, IWS1, JUN, JUND, KCNC4, KCNE5, KCNK12, KDM5C, KDM5D, KDM6A, KIAA0586, KLF2, KLF6, KLHL15, KLHL30, KLHL33, KLHL4, KLK4, KNOP1, KNSTRN, LARP1B, LARS1, LBX1, LCNL1, LDLRAD2, LEO1, LGALS8, LGI3, LHFPL1, LINS1, LRCH1, LRCH2, LRP11, LRPAP1, LRRFIP1, LRRIQ1, LSS, LTBP2, MAB21L1, MAGEB17, MAK16, MAN2B1, MAP2K3, MAP4K4, MAP6D1, MAPK14, MAPKAPK5, MARS1, MAST2, MCM8, MCPH1, MED1, MED14, MEI4, MEIS3, MESP1, METTL6, MEX3D, MIA2, MID1, MINDY3, MIX23, MLXIPL, MMAA, MMP17, MOCOS, MORC4, MORN2, MRPS31, MT1F, MTA2, MTHFD2, MTNAP1, MXRA5, MYH7B, MYL3, MYO1D, NAP1L3, NARS1, NASP, NCBP3, NCOR2, NEFM, NENF, NGEF, NHS, NID2, NINJ1, NLGN4X, NLGN4Y, NOS1, NPM2, NPR1, NPTXR, NT5C1A, NTF4, NTS, NTSR1, OCRL, OR2AK2, OR2L3, OR2L5, OR2L8, OR2M2, OR2M3, OR2M4, OR56A1, OTUD5, OTUD6B, PABPC5, PACRGL, PAK1IP1, PAK3, PAQR6, PARP8, PATZ1, PCBP1, PCBP3, PCDH11X, PCDH11Y, PCDHB2, PCF11, PCSK6, PCSK9, PCYT1B, PDE8A, PDGFRA, PDK3, PDZD2, PEAR1, PERP, PHGDH, PHKG1, PHLPP1, PIERCE2, PIM2, PIP4K2C, PIR, PLA2G6, PLAC9, PLBD2, PLCB1, PLEKHM2, PLPP1, PLS3, PLXDC1, PMP22, PNN, PNPLA4, PNPT1, POLA1, POMGNT2, PPARGC1B, PPHLN1, PRDM16, PRDX4, PRIMA1, PRKX, PRMT5, PRPF8, PRPS1, PRPSAP2, PRRG1, PRSS16, PRSS56, PRXL2B, PSMD10, PSME2, PTH1R, PTPRS, PTPRU, PUDP, PUSL1, PXDC1, QNG1, QPCTL, QRSL1, RAB11FIP5, RAB40A, RAB9A, RAD17, RADX, RAF1, RALGDS, RAP2C, RASD2, RASIP1, RASL10A, RBBP7, RBBP8, RBM24, RBM41, RBPMS, RBPMS2, RELN, REPS2, RETSAT, RGL3, RGS3, RHOB, RIPK2, RNGTT, ROR1, ROR2, RPA4, RPE, RPIA, RPS4X, RPS4Y1, RRP15, RSF1, RTL9, RTN4IP1, SAT1, SBK2, SCAND3, SCARA5, SCARB1, SCARF2, SCO1, SDAD1, SEC13, SEC16A, SEC31A, SEC61A1, SELENOM, SELENOO, SENP7, SFTPC, SHISA8, SIDT2, SIL1, SIRAL1, SIRPA, SIRT2, SLC10A4, SLC13A3, SLC16A8, SLC19A2, SLC22A3, SLC22A4, SLC25A12, SLC25A53, SLC35A2, SLC38A9, SLC5A12, SLC6A7, SLC7A6OS, SLC9A1, SLCO1A2, SLCO1B1, SLCO6A1, SMARCA5, SMC1A, SMURF2, SNAI2, SNCB, SNED1, SOWAHA, SP140L, SP6, SPDEF, SPINK5, SPINT1, SPSB4, SREBF2, SRP19, SRPRA, SRRD, SRSF10, STAC2, STAG2, STARD8, STK26, STK4, STMN1, STS, SUDS3, SUMF1, SUPT16H, SURF4, SYAP1, SYNJ2BP, SYT9, TANK, TARS1, TBL1X, TBL1Y, TBX15, TCEAL1, TCEAL3, TCEAL8, TCEAL9, TCF25, TDG, TEDC1, TENT5C, TFE3, TGFB3, TH, TIA1, TIPIN, TLE4, TMED3, TMEM121, TMEM164, TMEM179, TMEM184B, TMEM187, TMEM200B, TMSB4Y, TMX2, TNFSF9, TNNI1, TNPO1, TPH2, TPR, TRABD2B, TRADD, TRAF3, TRIM13, TRIM47, TRIM66, TRIP11, TRNT1, TRPC5OS, TSC22D3, TSLIG1, TTC5, TUBE1, TXLNG, TXNDC11, TXNDC9, TXNL4B, TYRO3, U2SURP, UBA1, UBA3, UBB, UBE2Q1, UBE2QL1, UPF3B, UQCC2, USH1G, USP11, USP36, USP9X, USP9Y, UTF1, UTY, UXS1, VCX, VEGFD, VPS50, VSTM2B, VSTM5, VWA5B2, WDR44, WEE2, WFIKKN2, WHAMM, WNT10B, WNT11, WNT3A, XCL1, XDH, XPOT, YARS1, YBX2, YIF1A, YIPF2, ZAR1, ZBTB12, ZBTB16, ZBTB38, ZBTB40, ZC3H13, ZC3HC1, ZCCHC18, ZCCHC8, ZDHHC19, ZDHHC24, ZDHHC9, ZFHX4, ZFP3, ZFP62, ZFP90, ZFX, ZFY, ZFYVE28, ZKSCAN2, ZKSCAN4, ZMYM2, ZNF121, ZNF134, ZNF197, ZNF214, ZNF225, ZNF250, ZNF251, ZNF260, ZNF28, ZNF286A, ZNF3, ZNF354B, ZNF454, ZNF469, ZNF518B, ZNF525, ZNF544, ZNF606, ZNF620, ZNF625, ZNF629, ZNF644, ZNF655, ZNF664, ZNF674, ZNF697, ZNF708, ZNF845, ZNG1C, ZNHIT6, ZRANB2, ZRSR2, ZSCAN16, ZSCAN20, ZSCAN26, ZSCAN29, ZSCAN9

Column: NIHMS1930043-supplement-S5.xlsx-Table_S4-Unnamed_1
Caption: and female samples uncovered 1,016 DEGs, the majority of which were autosomal (Figure 5D; **Table S4**)
Genes (739): AAGAB, ACAD8, ACADM, ACAN, ACER3, ACOT11, ACSL4, ADAM33, ADAMTS2, ADAP2, ADCY10, ADCY3, ADGRG2, ADM, ADRA1A, ADRA2C, ADRB1, AGMO, AIFM2, AK2, AKR7A2, ALG13, ALG8, ALKBH8, ALOX12B, ALX1, AMIGO2, AMMECR1, AMN, AMOT, AMZ1, ANAPC7, ANKRD12, ANKRD30BL, AP1S2, AP2A1, APOE, APOO, ARC, ARHGAP22, ARHGAP25, ARHGAP30, ARHGAP44, ARHGEF6, ARID5A, ARSD, ARSH, ARSL, ASNS, ASRGL1, ATF5, ATG2A, ATG4A, ATP10A, ATP11A, ATP5F1D, AVPR1A, B3GALNT1, B4GALT1, BAG3, BAIAP2L2, BAZ1B, BCAN, BCAS3, BCCIP, BCL9L, BEX3, BHLHE23, BMP6, BMP8B, BTBD2, BYSL, C11orf96, C17orf67, C19orf81, C1QL1, C1QL4, C1QTNF12, C1QTNF4, C5AR1, C7, CA5B, CABP1, CALHM1, CALHM2, CAPN6, CARS1, CASK, CCDC112, CCDC14, CCDC160, CCDC181, CCDC192, CCDC88A, CD99L2, CDK16, CDK5R2, CDK9, CEBPG, CEP112, CEP162, CEP70, CFAP107, CFAP144, CFHR3, CHCHD2, CHPF, CHPT1, CHRDL1, CLCN6, CLDN3, CLIP1, CLTRN, CLU, CNDP1, CNOT10, COBL, COL15A1, COL27A1, COL4A6, COL6A1, COL6A2, COL9A3, COLEC12, COMP, COPG1, CORIN, CORO6, CPS1, CREB1, CREB5, CRTAP, CSNK1D, CSNK2A2IP, CSPG4, CTBP2, CTPS2, CTR9, CXCL16, CXorf38, CXorf58, CYP27A1, CYS1, DBH, DCUN1D4, DCX, DDX20, DDX3Y, DENND2C, DERL3, DES, DHRSX, DIAPH2, DLEU7, DLGAP3, DLX4, DNAJA4, DNAJC28, DNAJC4, DNAJC9, DNAL1, DNHD1, DNPEP, DNTTIP2, DOCK11, DPCD, DUOXA1, DUSP26, EBF4, EBPL, ECE2, ECM2, EDAR, EEF1E1, EEPD1, EFNB1, EGR3, EHD2, EIF1AX, EIF1AY, EIF2AK3, EIF2S3, ELF3, ELN, EMILIN1, EMILIN3, EOMES, EPRS1, ERCC6, ERCC6L2, ERCC8, ESF1, EVX2, EWSR1, EXOC5, EXOSC2, EXOSC3, EXOSC8, FAM114A2, FAM133A, FAM13C, FAM184A, FAM199X, FAM228B, FAM43A, FAM43B, FASN, FBLN5, FBXO32, FBXO36, FLI1, FNDC1, FOXC1, FOXD1, FOXD2, FOXO6, FRMPD3, FRRS1L, FSIP2, FZD4, FZD9, FZR1, GALNT9, GARS1, GASK1A, GEM, GEMIN8, GET4, GLDN, GLRA1, GLTPD2, GMPR, GNGT1, GOLGA3, GOLGA8O, GPATCH4, GPC3, GPM6B, GPR143, GPX3, GPX4, GRID2IP, GRIN1, GRIN2D, GRIN3B, GRPR, GSAP, GSTT2, GYG2, GZMB, H1-0, H1-3, H2AJ, H2BC3, H4C6, HAP1, HCAR1, HCFC1, HCN2, HDHD2, HEBP1, HERPUD1, HEXB, HHATL, HIC1, HLA-DOA, HLA-F, HMX1, HNF4G, HNRNPUL2, HOMEZ, HOXA9, HPRT1, HRK, HS6ST2, HSPA12B, HTATSF1, HTR2C, HTR6, HTRA1, HTT, IAPP, IARS1, IBTK, IER5L, IFNLR1, IFT46, IFT80, IFT81, IGF2, IGFBP4, IGFN1, IGSF1, IL17REL, IL1R1, IL1RAPL2, IL27RA, IL4R, IL6R, INAFM1, INKA2, IQSEC1, IQSEC2, IRAK1BP1, IRS2, IRS4, ITGA7, ITGB4, ITPKA, IWS1, JUN, JUND, KCNC4, KCNE5, KCNK12, KDM5C, KDM5D, KDM6A, KIAA0586, KLF2, KLF6, KLHL15, KLHL30, KLHL33, KLHL4, KLK4, KNOP1, KNSTRN, LARP1B, LARS1, LBX1, LCNL1, LDLRAD2, LEO1, LGALS8, LGI3, LHFPL1, LINS1, LRCH1, LRCH2, LRP11, LRPAP1, LRRFIP1, LRRIQ1, LSS, LTBP2, MAB21L1, MAGEB17, MAK16, MAN2B1, MAP2K3, MAP4K4, MAP6D1, MAPK14, MAPKAPK5, MARS1, MAST2, MCM8, MCPH1, MED1, MED14, MEI4, MEIS3, MESP1, METTL6, MEX3D, MIA2, MID1, MINDY3, MIX23, MLXIPL, MMAA, MMP17, MOCOS, MORC4, MORN2, MRPS31, MT1F, MTA2, MTHFD2, MTNAP1, MXRA5, MYH7B, MYL3, MYO1D, NAP1L3, NARS1, NASP, NCBP3, NCOR2, NEFM, NENF, NGEF, NHS, NID2, NINJ1, NLGN4X, NLGN4Y, NOS1, NPM2, NPR1, NPTXR, NT5C1A, NTF4, NTS, NTSR1, OCRL, OR2AK2, OR2L3, OR2L5, OR2L8, OR2M2, OR2M3, OR2M4, OR56A1, OTUD5, OTUD6B, PABPC5, PACRGL, PAK1IP1, PAK3, PAQR6, PARP8, PATZ1, PCBP1, PCBP3, PCDH11X, PCDH11Y, PCDHB2, PCF11, PCSK6, PCSK9, PCYT1B, PDE8A, PDGFRA, PDK3, PDZD2, PEAR1, PERP, PHGDH, PHKG1, PHLPP1, PIERCE2, PIM2, PIP4K2C, PIR, PLA2G6, PLAC9, PLBD2, PLCB1, PLEKHM2, PLPP1, PLS3, PLXDC1, PMP22, PNN, PNPLA4, PNPT1, POLA1, POMGNT2, PPARGC1B, PPHLN1, PRDM16, PRDX4, PRIMA1, PRKX, PRMT5, PRPF8, PRPS1, PRPSAP2, PRRG1, PRSS16, PRSS56, PRXL2B, PSMD10, PSME2, PTH1R, PTPRS, PTPRU, PUDP, PUSL1, PXDC1, QNG1, QPCTL, QRSL1, RAB11FIP5, RAB40A, RAB9A, RAD17, RADX, RAF1, RALGDS, RAP2C, RASD2, RASIP1, RASL10A, RBBP7, RBBP8, RBM24, RBM41, RBPMS, RBPMS2, RELN, REPS2, RETSAT, RFLNA, RGL3, RGS3, RHOB, RIPK2, RNGTT, ROR1, ROR2, RPA4, RPE, RPIA, RPS4X, RPS4Y1, RRP15, RSF1, RTL9, RTN4IP1, SAT1, SBK2, SCAND3, SCARA5, SCARB1, SCARF2, SCO1, SDAD1, SEC13, SEC16A, SEC31A, SEC61A1, SELENOM, SELENOO, SENP7, SFTPC, SHISA8, SIDT2, SIL1, SIRAL1, SIRPA, SIRT2, SLC10A4, SLC13A3, SLC16A8, SLC19A2, SLC22A3, SLC22A4, SLC25A12, SLC25A53, SLC35A2, SLC38A9, SLC5A12, SLC6A7, SLC7A6OS, SLC9A1, SLCO1A2, SLCO1B1, SLCO6A1, SMARCA5, SMC1A, SMURF2, SNAI2, SNCB, SNED1, SOWAHA, SP140L, SP6, SPDEF, SPINK5, SPINT1, SPSB4, SREBF2, SRP19, SRPRA, SRRD, SRSF10, STAC2, STAG2, STARD8, STK26, STK4, STMN1, STS, SUDS3, SUMF1, SUPT16H, SURF4, SYAP1, SYNJ2BP, SYT9, TANK, TARS1, TBL1X, TBL1Y, TBX15, TCEAL1, TCEAL3, TCEAL6, TCEAL8, TCEAL9, TCF25, TDG, TEDC1, TENT5C, TFE3, TGFB3, TH, TIA1, TIPIN, TLE4, TMED3, TMEM121, TMEM164, TMEM179, TMEM184B, TMEM187, TMEM200B, TMSB4Y, TMX2, TNFSF9, TNNI1, TNPO1, TPH2, TPR, TRABD2B, TRADD, TRAF3, TRIM13, TRIM47, TRIM66, TRIP11, TRNT1, TRPC5OS, TSC22D3, TSLIG1, TTC5, TUBE1, TXLNG, TXNDC11, TXNDC9, TXNL4B, TYRO3, U2SURP, UBA1, UBA3, UBB, UBE2Q1, UBE2QL1, UPF3B, UQCC2, USH1G, USP11, USP36, USP9X, USP9Y, UTF1, UTY, UXS1, VCX, VEGFD, VPS50, VSTM2B, VSTM5, VWA5B2, WDR44, WEE2, WFIKKN2, WHAMM, WNT10B, WNT11, WNT3A, XCL1, XDH, XPOT, YARS1, YBX2, YIF1A, YIPF2, ZAR1, ZBTB12, ZBTB16, ZBTB38, ZBTB40, ZC3H13, ZC3HC1, ZCCHC18, ZCCHC8, ZDHHC19, ZDHHC24, ZDHHC9, ZFHX4, ZFP3, ZFP62, ZFP90, ZFX, ZFY, ZFYVE28, ZKSCAN2, ZKSCAN4, ZMYM2, ZNF121, ZNF134, ZNF197, ZNF214, ZNF225, ZNF250, ZNF251, ZNF260, ZNF28, ZNF286A, ZNF3, ZNF354B, ZNF454, ZNF469, ZNF518B, ZNF525, ZNF544, ZNF606, ZNF620, ZNF625, ZNF629, ZNF644, ZNF655, ZNF664, ZNF674, ZNF697, ZNF708, ZNF845, ZNHIT6, ZRANB2, ZRSR2, ZSCAN16, ZSCAN20, ZSCAN26, ZSCAN29, ZSCAN9

Column: NIHMS1930043-supplement-S4.xlsx-Table_S3-Table_S3_Highly_variable_genes_in_Batch_Differentiation_Controls_BDCs_Related_to_Figure_3
Caption: cadherins, and contactins along with genes involved in Wnt and Notch signaling (Figure 3E; **Table S3**)
Genes (684): A2M, ABCA8, ABCC9, ABLIM1, ACAT2, ACLY, ACSF2, ACTA2, ACTB, ACTG2, ADAMTS12, ADAMTS15, ADAMTS18, ADAMTS9, ADAMTSL1, ADCY2, ADCYAP1, ADGRG2, ADGRG6, ADGRV1, AEBP1, AGT, AGTR2, AHNAK, AJUBA, ALCAM, ALDH1A2, ALDOC, ALK, ANOS1, ANTXR1, ANTXR2, ANXA1, ANXA2, APP, ARHGAP28, ARHGAP29, ARHGAP42, ARL4C, ARMC3, ARSJ, ARX, ASIC2, ATF5, ATP10A, ATP13A4, ATP8A2, AXL, BCL11A, BGN, BICC1, BMP3, BMP4, BMP5, BMPR1B, BNC2, BOC, BRINP1, BRINP3, C7, C8orf34, CA10, CACNA2D1, CACNG5, CADM2, CADPS2, CALCRL, CALD1, CAVIN1, CBLN2, CCDC8, CCDC80, CCN1, CCN2, CD248, CD44, CD47, CD9, CDH10, CDH12, CDH18, CDH6, CDH7, CDH8, CDH9, CDK6, CEBPD, CELSR1, CFAP52, CFAP54, CFC1, CFH, CFI, CFLAR, CHL1, CHRDL1, CHRM2, CHRM3, CHST2, CIMAP3, CLMP, CLSTN2, CNMD, CNTN1, CNTN2, CNTN3, CNTN4, CNTN5, CNTN6, CNTNAP3B, COL11A1, COL12A1, COL14A1, COL15A1, COL16A1, COL1A1, COL1A2, COL21A1, COL22A1, COL27A1, COL2A1, COL3A1, COL4A1, COL4A5, COL4A6, COL5A1, COL5A2, COL6A2, COL6A3, COL6A6, COL7A1, COL8A1, COL8A2, COL9A1, COL9A3, COLEC12, CORIN, CP, CPED1, CPZ, CSMD1, CSMD3, CSPG4, CTSC, CXCL12, CXCR4, CYBRD1, CYP1B1, CYP26A1, CYP26B1, DAAM2, DAB2, DCC, DCN, DDR2, DHCR24, DIPK2A, DKK2, DKK3, DLC1, DMD, DNAH7, DNAJB1, DNER, DOCK10, DOCK5, DPP10, DPYSL2, DRD1, DSC3, EDIL3, EDN3, EDNRA, EDNRB, ELAVL2, ELN, EMILIN1, EMP1, ENC1, ENO1, ENPP1, EPHA4, EPHA5, EPHA6, EPHB4, ERBB4, ERG, FABP7, FAM111A, FAP, FASN, FAT1, FAT4, FAXDC2, FBN1, FBN2, FBXL7, FGFR2, FGFR3, FIBCD1, FIBIN, FKBP10, FLI1, FLNA, FLNB, FLRT2, FMOD, FN1, FNDC3B, FOXA1, FOXA2, FOXC1, FOXC2, FOXD1, FOXD2, FOXF1, FOXJ1, FOXP2, FRAS1, FREM1, FREM2, FSTL1, FSTL5, FZD1, FZD2, FZD8, GABRA2, GABRA3, GABRA4, GABRE, GABRG3, GALNT3, GALNT5, GALNTL6, GAP43, GASK1A, GASK1B, GDF10, GDPD2, GFRA1, GJA1, GLI3, GLIS3, GLRA2, GLRA3, GNG12, GNG2, GOLIM4, GPC3, GPC4, GPM6A, GPR12, GPRC5A, GPRIN3, GPX8, GRAMD2B, GRIK1, GRIK3, GRIN2B, GRM5, GRM7, H1-10, H1-5, H2AC13, H2BC4, H3C2, H3C7, H3C8, HAS2, HCN1, HEPH, HES1, HK2, HMCN1, HMCN2, HMGA2, HMGCR, HMGCS1, HOXA7, HOXB8, HOXB9, HOXC6, HOXC8, HRC, HS6ST3, HSP90AA1, HSPA1A, HSPA1B, HSPA6, HSPB1, HSPG2, HSPH1, HTR1B, HTR2A, HTRA1, ID3, ID4, IFITM1, IFITM2, IFITM3, IGF2, IGFBP2, IGFBP3, IGFBP5, IGFBP7, IGSF10, IL13RA1, IL1R1, IL1RAPL1, IL6ST, INA, INHBA, INSIG1, INSYN2B, ISL1, ISLR, ISLR2, ITGA1, ITGA5, ITGA6, ITGAV, ITGB8, ITIH5, ITM2A, JUND, KANK2, KANK4, KCNC2, KCNIP4, KCNK9, KCTD12, KCTD16, KIAA1217, KIAA1755, KIF20A, KIRREL3, KLF10, KLF12, KLHL1, LAMA2, LAMA4, LAMB1, LAMB2, LBX1, LDHA, LDLRAD4, LEF1, LHX4, LIFR, LIPG, LIX1, LMO3, LOX, LOXL2, LPAR1, LRATD2, LRIG3, LRP1B, LRP2, LRRC17, LRRN3, LTBP1, LUM, LUZP2, LYPD1, MAB21L2, MAF, MAFA, MAFB, MAML2, MAP1A, MAP1LC3C, MAP2, MAPT, MARCHF1, MAST4, MATN2, MCAM, MDFI, MDFIC, MEF2C, MEGF10, MEST, MFAP4, MGAT4C, MGP, MINAR1, MKI67, MMP14, MMRN1, MOXD1, MPPED2, MRC2, MSMO1, MTUS1, MUC19, MVP, MXRA5, MYH8, MYL9, MYOF, NALCN, NAP1L3, NCAM2, NDNF, NDST3, NECTIN3, NEDD9, NEFH, NEGR1, NELL2, NFATC1, NFATC4, NFIA, NFIB, NGFR, NID1, NID2, NKAIN3, NKX3-2, NOTCH1, NOTCH2, NOTCH3, NOVA1, NPAS3, NPAS4, NPR3, NRN1, NRP1, NRXN1, NRXN3, NSG2, NTN1, NTNG1, NTRK2, NTRK3, NUAK1, NWD2, NYAP2, OAF, OGN, OLFM3, OLFML2A, OLFML2B, OPCML, OPRK1, OSMR, OSR1, P3H2, P4HA1, PALMD, PALS2, PAM, PAMR1, PARP14, PARVA, PAX1, PAX9, PBXIP1, PCDH15, PCDH17, PCDH18, PCDH19, PCDH7, PCOLCE, PCSK1, PCSK1N, PDE1C, PDE3A, PDE4B, PDE4D, PDE5A, PDE7B, PDGFC, PDGFD, PDGFRA, PDGFRB, PDLIM1, PEG10, PGM2L1, PHLDB2, PHOX2A, PHOX2B, PKDCC, PKIA, PLAT, PLCH2, PLD1, PLOD2, PLPP3, PLPPR3, PLS3, PLSCR4, PLXDC2, PMP22, PON2, POSTN, PPFIBP2, PRDM8, PRICKLE1, PRKG1, PTGER4, PTGFRN, PTPN14, PTPRK, PTPRT, PYGL, PYGO1, RAB27B, RAB3C, RALYL, RASGRP3, RBFOX1, RBM47, RBMS3, RCAN2, RELN, RERG, RFTN2, RFX4, RGMA, RGS4, RHOJ, RNF152, ROBO1, RPH3A, RPRM, RRBP1, RREB1, RSPO3, RTN1, RUNX1T1, RYR3, S100A11, S1PR1, S1PR3, SALL3, SAMD11, SC5D, SCD, SCD5, SCG2, SCN1A, SCN9A, SDC2, SDC4, SELENBP1, SELENOP, SEMA3C, SEMA3D, SEMA3E, SEMA5A, SERPINF1, SERPINF2, SERPINH1, SERTM1, SERTM2, SESN3, SFRP4, SH3KBP1, SHH, SHROOM3, SIAH3, SIM1, SLC16A12, SLC16A3, SLC17A6, SLC1A3, SLC24A3, SLC2A12, SLC35F1, SLC39A8, SLC4A4, SLC5A7, SLC6A17, SLC6A2, SLC7A14, SLC7A5, SLC8A1, SLC9A9, SLIT3, SLITRK6, SMAD6, SMOC2, SNCA, SNTB1, SNTG1, SOCS2, SOCS3, SORCS1, SOX1, SOX14, SOX2, SPAG6, SPARC, SPOCK3, SPON1, SQLE, ST6GAL2, ST6GALNAC3, ST6GALNAC5, ST8SIA6, STARD13, STARD4, STK32B, STXBP6, SULF1, SV2B, SV2C, SYNPO, SYNPO2, SYT1, SYT2, SYT4, TACR1, TAGLN, TBX15, TBX18, TBX2, TBX3, TCF21, TCIM, TENM1, TENM2, TENM3, TFPI, TFPI2, TGFBI, TGFBR2, TGM2, TH, THBS1, THSD7A, TIMP3, TLE2, TM4SF1, TM4SF4, TMC5, TMEM35A, TMEM47, TMEM63A, TMEM97, TMOD2, TMSB4X, TNC, TNR, TNS3, TOP2A, TPBG, TRAM2, TRPC5, TSHZ2, TTC6, TUBA1A, TUBA1B, TUBB2A, TWIST1, TXLNB, TXNIP, UBE2QL1, UNC5C, VASN, VAT1L, VCAM1, VCAN, VGLL3, VIM, VSTM2L, VWA3A, WARS1, WLS, WNT5A, WSCD1, WWTR1, YAP1, ZCCHC24, ZFHX4, ZFP36L1, ZFP36L2, ZIC1, ZIC2, ZIC3, ZNF503, ZNF521

Column: NIHMS1930043-supplement-S4.xlsx-Table_S3-Unnamed_1
Caption: cadherins, and contactins along with genes involved in Wnt and Notch signaling (Figure 3E; **Table S3**)
Genes (694): A2M, ABCA8, ABCC9, ABLIM1, ACAT2, ACLY, ACSF2, ACTA2, ACTB, ACTG2, ADAMTS12, ADAMTS15, ADAMTS18, ADAMTS9, ADAMTSL1, ADCY2, ADCYAP1, ADGRG2, ADGRG6, ADGRV1, AEBP1, AGT, AGTR2, AHNAK, AJUBA, ALCAM, ALDH1A2, ALDOC, ALK, ANOS1, ANTXR1, ANTXR2, ANXA1, ANXA2, APP, ARHGAP28, ARHGAP29, ARHGAP42, ARL4C, ARMC3, ARSJ, ARX, ASIC2, ATF5, ATP10A, ATP13A4, ATP8A2, AXL, BCL11A, BGN, BICC1, BMP3, BMP4, BMP5, BMPR1B, BNC2, BOC, BRINP1, BRINP3, C7, C8orf34, CA10, CACNA2D1, CACNG5, CADM2, CADPS2, CALCRL, CALD1, CAVIN1, CBLN2, CCDC8, CCDC80, CCN1, CCN2, CD248, CD44, CD47, CD9, CDH10, CDH12, CDH18, CDH6, CDH7, CDH8, CDH9, CDK6, CEBPD, CELSR1, CFAP52, CFAP54, CFC1, CFH, CFI, CFLAR, CHL1, CHRDL1, CHRM2, CHRM3, CHST2, CIMAP3, CLMP, CLSTN2, CNMD, CNTN1, CNTN2, CNTN3, CNTN4, CNTN5, CNTN6, CNTNAP3B, COL11A1, COL12A1, COL14A1, COL15A1, COL16A1, COL1A1, COL1A2, COL21A1, COL22A1, COL27A1, COL2A1, COL3A1, COL4A1, COL4A5, COL4A6, COL5A1, COL5A2, COL6A2, COL6A3, COL6A6, COL7A1, COL8A1, COL8A2, COL9A1, COL9A3, COLEC12, CORIN, CP, CPED1, CPZ, CSMD1, CSMD3, CSPG4, CTSC, CXCL12, CXCR4, CYBRD1, CYP1B1, CYP26A1, CYP26B1, DAAM2, DAB2, DCC, DCN, DDR2, DHCR24, DIPK2A, DKK2, DKK3, DLC1, DMD, DNAH7, DNAJB1, DNER, DOCK10, DOCK5, DPP10, DPYSL2, DRD1, DSC3, EDIL3, EDN3, EDNRA, EDNRB, ELAVL2, ELN, EMILIN1, EMP1, ENC1, ENO1, ENPP1, EPHA4, EPHA5, EPHA6, EPHB4, ERBB4, ERG, FABP7, FAM111A, FAP, FASN, FAT1, FAT4, FAXDC2, FBN1, FBN2, FBXL7, FGFR2, FGFR3, FIBCD1, FIBIN, FKBP10, FLI1, FLNA, FLNB, FLRT2, FMOD, FN1, FNDC3B, FOXA1, FOXA2, FOXC1, FOXC2, FOXD1, FOXD2, FOXF1, FOXJ1, FOXP2, FRAS1, FREM1, FREM2, FSTL1, FSTL5, FZD1, FZD2, FZD8, GABRA2, GABRA3, GABRA4, GABRE, GABRG3, GALNT3, GALNT5, GALNTL6, GAP43, GASK1A, GASK1B, GDF10, GDPD2, GFRA1, GJA1, GLI3, GLIS3, GLRA2, GLRA3, GNG12, GNG2, GOLIM4, GPC3, GPC4, GPM6A, GPR12, GPRC5A, GPRIN3, GPX8, GRAMD2B, GRIK1, GRIK3, GRIN2B, GRM5, GRM7, H1-10, H1-5, H2AC13, H2BC4, H3C2, H3C7, H3C8, HAS2, HCN1, HEPH, HES1, HK2, HMCN1, HMCN2, HMGA2, HMGCR, HMGCS1, HOXA7, HOXB8, HOXB9, HOXC6, HOXC8, HRC, HS6ST3, HSP90AA1, HSPA1A, HSPA1B, HSPA6, HSPB1, HSPG2, HSPH1, HTR1B, HTR2A, HTRA1, ID3, ID4, IFITM1, IFITM2, IFITM3, IGF2, IGFBP2, IGFBP3, IGFBP5, IGFBP7, IGSF10, IL13RA1, IL1R1, IL1RAPL1, IL6ST, INA, INHBA, INSIG1, INSYN2B, ISL1, ISLR, ISLR2, ITGA1, ITGA5, ITGA6, ITGAV, ITGB8, ITIH5, ITM2A, JUND, KANK2, KANK4, KCNC2, KCNIP4, KCNK9, KCTD12, KCTD16, KIAA1217, KIAA1755, KIF20A, KIRREL3, KLF10, KLF12, KLHL1, LAMA2, LAMA4, LAMB1, LAMB2, LBX1, LDHA, LDLRAD4, LEF1, LHX4, LIFR, LIPG, LIX1, LMO3, LOX, LOXL2, LPAR1, LRATD2, LRIG3, LRP1B, LRP2, LRRC17, LRRN3, LTBP1, LUM, LUZP2, LYPD1, MAB21L2, MAF, MAFA, MAFB, MAML2, MAP1A, MAP1LC3C, MAP2, MAPT, MARCHF1, MAST4, MATN2, MCAM, MDFI, MDFIC, MEF2C, MEGF10, MEST, MFAP4, MGAT4C, MGP, MINAR1, MKI67, MMP14, MMRN1, MOXD1, MPPED2, MRC2, MSMO1, MT-ATP6, MT-CO1, MT-CO2, MT-CYB, MT-ND1, MT-ND2, MT-ND3, MT-ND4, MT-ND4L, MT-ND5, MTUS1, MUC19, MVP, MXRA5, MYH8, MYL9, MYOF, NALCN, NAP1L3, NCAM2, NDNF, NDST3, NECTIN3, NEDD9, NEFH, NEGR1, NELL2, NFATC1, NFATC4, NFIA, NFIB, NGFR, NID1, NID2, NKAIN3, NKX3-2, NOTCH1, NOTCH2, NOTCH3, NOVA1, NPAS3, NPAS4, NPR3, NRN1, NRP1, NRXN1, NRXN3, NSG2, NTN1, NTNG1, NTRK2, NTRK3, NUAK1, NWD2, NYAP2, OAF, OGN, OLFM3, OLFML2A, OLFML2B, OPCML, OPRK1, OSMR, OSR1, P3H2, P4HA1, PALMD, PALS2, PAM, PAMR1, PARP14, PARVA, PAX1, PAX9, PBXIP1, PCDH15, PCDH17, PCDH18, PCDH19, PCDH7, PCOLCE, PCSK1, PCSK1N, PDE1C, PDE3A, PDE4B, PDE4D, PDE5A, PDE7B, PDGFC, PDGFD, PDGFRA, PDGFRB, PDLIM1, PEG10, PGM2L1, PHLDB2, PHOX2A, PHOX2B, PKDCC, PKIA, PLAT, PLCH2, PLD1, PLOD2, PLPP3, PLPPR3, PLS3, PLSCR4, PLXDC2, PMP22, PON2, POSTN, PPFIBP2, PRDM8, PRICKLE1, PRKG1, PTGER4, PTGFRN, PTPN14, PTPRK, PTPRT, PYGL, PYGO1, RAB27B, RAB3C, RALYL, RASGRP3, RBFOX1, RBM47, RBMS3, RCAN2, RELN, RERG, RFTN2, RFX4, RGMA, RGS4, RHOJ, RNF152, ROBO1, RPH3A, RPRM, RRBP1, RREB1, RSPO3, RTN1, RUNX1T1, RYR3, S100A11, S1PR1, S1PR3, SALL3, SAMD11, SC5D, SCD, SCD5, SCG2, SCN1A, SCN9A, SDC2, SDC4, SELENBP1, SELENOP, SEMA3C, SEMA3D, SEMA3E, SEMA5A, SERPINF1, SERPINF2, SERPINH1, SERTM1, SERTM2, SESN3, SFRP4, SH3KBP1, SHH, SHROOM3, SIAH3, SIM1, SLC16A12, SLC16A3, SLC17A6, SLC1A3, SLC24A3, SLC2A12, SLC35F1, SLC39A8, SLC4A4, SLC5A7, SLC6A17, SLC6A2, SLC7A14, SLC7A5, SLC8A1, SLC9A9, SLIT3, SLITRK6, SMAD6, SMOC2, SNCA, SNTB1, SNTG1, SOCS2, SOCS3, SORCS1, SOX1, SOX14, SOX2, SPAG6, SPARC, SPOCK3, SPON1, SQLE, ST6GAL2, ST6GALNAC3, ST6GALNAC5, ST8SIA6, STARD13, STARD4, STK32B, STXBP6, SULF1, SV2B, SV2C, SYNPO, SYNPO2, SYT1, SYT2, SYT4, TACR1, TAGLN, TBX15, TBX18, TBX2, TBX3, TCF21, TCIM, TENM1, TENM2, TENM3, TFPI, TFPI2, TGFBI, TGFBR2, TGM2, TH, THBS1, THSD7A, TIMP3, TLE2, TM4SF1, TM4SF4, TMC5, TMEM35A, TMEM47, TMEM63A, TMEM97, TMOD2, TMSB4X, TNC, TNR, TNS3, TOP2A, TPBG, TRAM2, TRPC5, TSHZ2, TTC6, TUBA1A, TUBA1B, TUBB2A, TWIST1, TXLNB, TXNIP, UBE2QL1, UNC5C, VASN, VAT1L, VCAM1, VCAN, VGLL3, VIM, VSTM2L, VWA3A, WARS1, WLS, WNT5A, WSCD1, WWTR1, YAP1, ZCCHC24, ZFHX4, ZFP36L1, ZFP36L2, ZIC1, ZIC2, ZIC3, ZNF503, ZNF521
